Paper: PMC11556210
Gene lists read by software from the paper's tables and supplementary files (Rummagene). Names were converted to human gene symbols, whatever the organism studied; row order is not kept.

Column: 12886_2024_Article_3760.nxml-Table_2-Cytokines_pg_mL
Genes (14): CCL20 CCL3 CCL4 CX3CL1 CXCL11 CXCL8 IL10 IL13 IL17A IL2 IL4 IL5 IL6 IL7
